Source: Rummagene, which extracts columns of genes from supplementary tables. Genes are given as human symbols even where the study used another organism, and not in the table's order.

Genes (10): CD1C, CX3CR1, INHBA, LAMC2, MUC15, NEK6, SCG5, SERPINE1, SPINK7, TGM3
Column: CMMM2021-5802110.nxml--Symbol
Caption: on common genes. The top 10 most significant genes were selected as key genes (**Table 1**)  Top 10 genes with smallest P values in Cox proportional hazards regression analysisSERPINE1SCG5MUC15CD1CNEK6INHBALAMC2CX3CR1SPINK7TGM3

Paper: PMC8739923
